Paper: PMC9545660
Gene lists read by software from the paper's tables and supplementary files (Rummagene). Names were converted to human gene symbols, whatever the organism studied; row order is not kept.

Column: ETC-41-2285-s003.xlsx-ECOTOX_database-organism_lifestage
Caption: Supporting information  Click here for additional data file
Genes (6): ELANE, F2, AQP1, PSMA1, MX1, ATP5PF
